Paper: PMC4364457
Gene lists read by software from the paper's tables and supplementary files (Rummagene). Names were converted to human gene symbols, whatever the organism studied; row order is not kept.

Column: pone.0120337.s002.docx-0-Target_ID; pone.0120337.s002.docx-1-Target_ID
Caption: and 12 post EGF and of these 1 was anti-apoptotic and 6 were pro-apoptotic (**S2 Table**)  Differentially regulated interaction between miRNAs and genes in Proteomics data in A431 cells after EGF treatment.(DOCX)  Click here for additional data file
Genes (12): CAP1 PGK1 HADHA ACTB BANF1 CFL1 TCP1 CTSH WARS1 PDIA3 SERPINB3 CRABP2

Column: pone.0120337.s001.docx-0-Target_gene
Caption: and 17 of these were anti-apoptotic, 19 pro-apoptotic and 1 both anti and pro-apoptotic (**S1 Table**)  Differentially regulated interaction between miRNAs and genes in gene expression data in A431 cells after EGF treatment.(DOCX)  Click here for additional data file
Genes (77): DCUN1D3 WEE1 HAS2 IRF1 GRHL1 LIF RAB43 SPRR2A TRERF1 CCL20 IL1R2 ARL5B S100A3 HOXA5 CITED2 SECTM1 EDNRA CDKN1A ARHGEF2 GDF15 BTG1 SOD2 GRB7 KDM7A PIM1 PTPRE RNF19B NLRC5 PLK2 ZNF750 TAGLN3 C1orf74 TNFSF15 GJB6 OVOL1 THNSL1 H4C3 EFNB2 BCL3 MAST4 ITGA5 FBXO32 MAP3K8 SOCS3 SGMS2 TNS4 JADE1 JUNB RASSF3 H4C14 PRSS22 CFLAR PRDM1 CBLB SRGAP1 MFSD2A SERPINB4 RTKN2 OCLN APOL6 BHLHE41 TAP1 PLAUR ARL4C NUAK2 SPRR2D SEMA7A IL4R MACC1 PTPN12 SERPINB3 SOCS1 SAMD9L ITGB8 APOBEC3G ZNF488 TNFRSF9

Column: pone.0120337.s001.docx-1-Target_gene
Genes (99): GPRC5B PLCE1 IL23A CEACAM5 MPHOSPH9 SOD2 SQOR IL1R2 EXO1 OVOL1 BCAM WDHD1 S100A9 MXRA5 NAV3 DHRS9 PLK2 RHCG KDM7A PDZK1IP1 DLK2 PRDM1 SLCO4A1 FAM25G PI3 KCTD11 GLDC RAD51AP1 MYH10 CTNNAL1 KRT16 NRM SLPI FLNB S100A2 SERPINB3 PLAUR NAV2 CSNK1G1 CROT GRHL1 MCM5 TRIB2 NFIB NR2C2AP IL32 HSD17B2 AQP3 HAS2 PEG10 MYBL1 KRT23 IL13RA2 TNFRSF9 MUC1 CITED4 HELLS CNFN SCARA3 CDKN1A GK CBX5 GJB6 TP53 ARSI SPRR1B KIF24 MYB ADAM8 MAML2 SPRR2A NCF2 NTN4 SECTM1 KRT4 BRIP1 ZNF750 SERPINB4 FBXO32 PBX1 CDCA7 TAGLN3 TAP1 MRM1 SDCBP2 SPRR2E ZNF488 GJB4 SLC10A6 SORT1 ID1 FOXRED1 CXCL17 MFSD2A RHOBTB3 MPP1 PER3 CFAP263 MPPED2
